Gene lists read by software from the paper's tables and supplementary files (Rummagene). Names were converted to human gene symbols, whatever the organism studied; row order is not kept.

Genes (146): TPH1 XBP1 FZD3 CMYA5 NKAPL HTR2A NTNG1 S100B GRIN2B IL10 AHI1 PICK1 CNNM2 TAAR6 NT5C2 ACE PCM1 SLC1A2 IL6 DTNBP1 CNTF MAG VCAN GAD1 CLOCK EGR3 PDE4B IL1B ATE1 MTHFR GFRA1 TBX1 PDLIM5 AKT1 SMG6 CHRNA7 DPYSL2 NPY SOD2 SHISA9 NOS1 ZBTB42 PPP3CC DRD1 PRODH MPC2 IPO5 DRD3 OLIG2 PIK3C3 OPCML SLC6A4 CTLA4 APOE CNR1 PRNP GRM3 EGF ANK3 TPH2 TNXB HTR1A PGBD1 DRD2 GRIK3 GRIA4 ERBB4 CPLX2 RPGRIP1L ZNF804A DAOA EBF3 IL4 DGCR2 CYP2D6 PIP4K2A TTR DISC1 GCLM RGS4 NOTCH4 SLC6A3 CSMD1 SYN2 IL1A NCAM1 HTR2C GRM7 ZDHHC8 CHL1 ESR1 ERBB3 GSK3B IL1RN RELL2 FEZ1 YWHAH TGFB1 NRG1 CACNA1C SYN3 SNAP25 CCKAR HSPA12A ANKK1 SLC18A1 CHRNA5 RELN FXYD6 MDGA1 VRK2 RTN4R UHMK1 SIGMAR1 NOS1AP TSPAN18 PLPP4 ARVCF GABRG2 GRIA1 DBH COMT CPXM2 CNP HTR6 MCHR1 CLINT1 MAOA BDNF MMP9 NTRK1 GRIN1 MAOB DAO DRD4 TH PLA2G4A HDAC3 CHI3L1 TNF PLXNA2 TCF4 GABRB2 NRGN GNB1L MED12
Column: 41398_2019_532_MOESM17_ESM.xlsx-Table-Unnamed_1; 41398_2019_532_MOESM20_ESM.xlsx-Sheet1-Unnamed_1
Caption: in Asians and/or Caucasians after adjusting for publication bias and sensitivity analyses (Supplementary Tables S**10**)  Table S10

Genes (35): MPC2 EGR3 CACNA1C DTNBP1 MDGA1 ZNF804A SHISA9 DAO GRIN2B DRD4 SNAP25 NOS1 MTHFR PPP3CC SLC6A3 GABRB2 OPCML COMT CNNM2 PLXNA2 HDAC3 NRGN NOTCH4 PDE4B GSK3B RELN ZBTB42 CCKAR SIGMAR1 ANK3 NRG1 DRD2 RGS4 HTR2A NTNG1
Column: 41398_2019_532_MOESM21_ESM.xls-Table-Unnamed_1
Caption: we focused on Asian studies only. Combined data from five Asian schizophrenia GWA studies (**14**)  Table S14

Genes (7): ZNF804A ARVCF NOTCH4 MTHFR CACNA1C PGBD1 PDE4B
Column: 41398_2019_Article_532.nxml--Gene
Caption: the meta-analyses performed were five (interquartile range (IQR) = 4–8) and 5542 (IQR = 3,**1**)  Bonferroni associations in candidate gene meta-analysesMTHFRPDE4BZNF804ATRAM1L1/NDST3PRSS16/POM121L2PGBD1NOTCH4CACNA1CDAOA/-ARVCF

Genes (16): DAOA ZNF804A NRG1 DISC1 RELN PRODH HTR2A DRD3 CMYA5 DAO CSMD1 GRM3 MTHFR ERBB4 TSPAN18 NOS1
Column: 41398_2019_532_MOESM16_ESM.xls-Table-Unnamed_3
Caption: included GWA studies, non-English articles, and/or studies published after our inclusion date (Supplementary Table S**9**)  Table S9

Genes (37): PPP3CC ZNF804A ANK3 NRG1 MTHFR PDE4B SHISA9 COMT DTNBP1 SNAP25 CNNM2 PLXNA2 RGS4 GABRB2 GSK3B OPCML HTR2A NTNG1 DRD4 ZBTB42 EGR3 DRD2 GRIN2B PGBD1 SLC6A3 RELN CCKAR SIGMAR1 NOS1 DAO TCF4 MDGA1 NRGN MPC2 CACNA1C RPGRIP1L HDAC3
Column: 41398_2019_532_MOESM22_ESM.xls-Table-Unnamed_1
Caption: of the 108 schizophrenia risk loci identified by the PGC GWA study (Supplementary Table S**15**)  Table S15

Genes (25): IL10 OPCML MTHFR AKT1 IL1B DAOA GRM3 DRD3 NRG1 ZNF804A DTNBP1 ZDHHC8 COMT DRD1 TNF HTR2A GRIN2B BDNF DRD2 GABRB2 ZBTB42 CNTF DISC1 NOTCH4 DAO
Column: 41398_2019_532_MOESM18_ESM.xls-Table-Unnamed_1
Caption: Table S11

Genes (9): DISC1 NRG1 DRD2 ERBB4 GSK3B CHRNA7 GRM3 NRN1 GRID1
Column: 41398_2019_532_MOESM8_ESM.xlsx-Sheet1-Unnamed_6
Caption: the SzGene database were revised after reviewing the original genetic study (see Supplementary Table S**1**)  Table S1

Genes (12): PDE4B CNNM2 TCF4 NRGN CACNA1C PGBD1 ARVCF MPC2 MTHFR OPCML ZNF804A NOTCH4
Column: 41398_2019_532_MOESM23_ESM.xlsx-Sheet1-Unnamed_4
Caption: chr11 intergnetic region. Two of these loci, represented by OPCML and an intergenic region (rs**16**)  Table S16

Paper: PMC6711957
